Paper: PMC12301286
Gene lists read by software from the paper's tables and supplementary files (Rummagene). Names were converted to human gene symbols, whatever the organism studied; row order is not kept.

Column: 12672_2025_Article_3126.nxml-Table_1-Gene; 12672_2025_Article_3126.nxml-Table_1-Gene_symbol
Genes (17): AGMAT AMD1 AOC1 AZIN1 AZIN2 DHPS HDAC10 OAZ1 OAZ2 OAZ3 ODC1 PAOX SAT1 SAT2 SMOX SMS SRM
